Paper: PMC7612069
Gene lists read by software from the paper's tables and supplementary files (Rummagene). Names were converted to human gene symbols, whatever the organism studied; row order is not kept.

Column: EMS131971-supplement-Supplementary_Tables.xlsx-Table11-Unnamed_1
Caption: derived from 27,750 European participants (Figure 1a, Supplementary Figures 1-4, Extended Data Fig. 1, **Supplementary Tables 1-2**)
Genes (5): SUZ12 SMC3 EBF1 CTCF EZH2
